Paper: PMC5956783
Source: Rummagene, which extracts columns of genes from supplementary tables. Genes are given as human symbols even where the study used another organism, and not in the table's order.

Column: CMJ-131-1255.nxml--Gene
Caption: dehydrogenase was used to calculate relative cDNA expression level. The primers are shown in **Supplemental Table 1**  Sequences of quantitative polymerase chain reaction primers used in this studyMMP1MMP2MMP7MMP9MMP11MMP14MMP15MMP19TIMP3GAPDH
Genes (10): MMP9, TIMP3, MMP11, MMP1, MMP19, MMP15, MMP2, MMP14, GAPDH, MMP7
